Source: Rummagene, which extracts columns of genes from supplementary tables. Genes are given as human symbols even where the study used another organism, and not in the table's order.

Genes (20): MARK2, RASSF6, CTNNA1, RASSF5, DLG2, RASSF1, NF2, DLG1, MARK3, MPP7, RASSF2, SAV1, RASSF3, RASSF4, SLMAP, MST1, LIX1, STK3, DLG5, PALS1
Column: supp_30.24.2696_Supplemental_Table_S2.xlsx-Sheet1-Bait
Caption: Supplemental Material

Genes (168): QPCT, CDC37, EIF3I, PKN2, MYO1E, RASSF6, NSUN4, TRIM27, RBM17, IQSEC1, CDH2, YWHAH, RASSF5, JUP, AMOTL2, FRYL, PRPF6, APBA1, KIF1B, PTCD3, THAP12, MAGI3, SCAF1, PATJ, PDCL, RASSF2, PPP2R1B, CAPRIN1, FGFR1OP2, AMOT, THOC1, PRRC2A, JAK1, VIM, CEP97, VAPB, DTNA, ELP1, LIN7C, ITPRIP, FAM135A, AMOTL1, STRIP1, FXR1, POLR2A, CAPZA1, APC, MRPS31, DLG1, RNGTT, PRKAR2A, MARK2, MAP1B, VCL, SRRM2, SUGT1, CTNNB1, LIX1, MARK3, CTNNA2, SNX27, UPF1, MOB4, DCAF1, CTNNA1, CHERP, POLDIP3, DLG5, PALS1, MARK1, FAT4, FBL, CAMK2A, PPM1G, PHRF1, EXOC5, MTCL2, EXOC2, HUWE1, YWHAQ, FXR2, ARHGEF26, RASSF4, YWHAB, MPDZ, MPP7, RIN2, FMR1, CAMK2B, CDH1, CALM3, CTPS1, KIF11, PRRC2C, HOOK3, VAPA, PDCD6, RBM14, MPP2, ITPRIPL1, ALDH1B1, PDCD10, NUP188, TOR1AIP1, CADM1, CAMK2D, PPP6R3, RABEP1, KIF1A, ACAP2, ARHGAP17, TRA2A, NF2, EXOC1, AHCYL1, YME1L1, SLMAP, ABTB3, USP16, ABLIM1, SIKE1, KCTD12, CTNND1, CPSF2, LRRC1, STUB1, YWHAG, NYNRIN, PRPSAP1, STRN, RLIM, CADM4, MAP1S, STK4, CCDC18, USP9X, ACIN1, STRIP2, STRN3, CPSF3, CASK, PPP3CA, RASSF1, KIF5B, KIF13B, STK26, EVI5, PRPSAP2, DYNC1H1, DNAJC13, WDR33, DLG2, EXOC4, ACLY, MYH10, SAV1, STK3, SNTB2, UTRN, DMD, EXOC7, LIN7A, CAMK2G, MTCL1, RASSF3, STRN4, DCAF8, SNW1
Column: supp_30.24.2696_Supplemental_Table_S2.xlsx-Sheet1-Prey
Caption: Supplemental Material

Paper: PMC5238729
